Paper: PMC10806268 (part 21 of 167)
Source: Rummagene, which extracts columns of genes from supplementary tables. Genes are given as human symbols even where the study used another organism, and not in the table's order.

Column: mmc5.xlsx-h_all_v2022_1_Hs_symbols-Unnamed_83
Genes (2073): A2M, A4GALT, AADAC, ABAT, ABCB1, ABCB10, ABCC1, ABCD2, ABCD4, ABCG8, ABHD17A, ABHD2, ABHD3, ABI3BP, ABL1, ABTB1, ACACA, ACADVL, ACE, ACE2, ACIN1, ACOT4, ACR, ACSBG2, ACSM4, ACTB, ACTG1, ACTL6A, ACTL9, ACTN2, ACTN4, ACVRL1, ADA, ADAM17, ADAMTS5, ADAP1, ADCY4, ADCY5, ADCY9, ADCYAP1, ADCYAP1R1, ADGRB1, ADGRF5, ADNP, ADORA1, ADORA2A, ADORA2B, ADORA3, ADPRH, ADPRHL1, ADRA1D, ADRA2A, ADRB1, ADRB2, ADRB3, ADSL, AGAP1, AGAP2, AGBL4, AGER, AGO2, AGO4, AGR2, AHCTF1, AHCY, AHCYL1, AHSA1, AIFM2, AKAP5, AKAP6, AKT1, AKT2, AKT3, ALAD, ALAS1, ALB, ALCAM, ALDH1A1, ALDH1A2, ALG6, ALOX15, ALOXE3, AMBRA1, AMH, AMIGO3, AMN, AMOT, AMPD2, ANAPC16, ANAPC2, ANG, ANGPT1, ANGPTL3, ANK1, ANKFN1, ANKIB1, ANKLE2, ANKRD1, ANKRD2, ANKRD23, ANKS1A, ANO3, ANO7, ANXA1, ANXA2, ANXA6, ANXA9, AOAH, AOX1, AP1B1, AP2B1, AP3D1, APAF1, APBA1, APEX1, APLNR, APOBEC2, APOE, APOO, APP, APPL1, APTX, AQP5, ARC, ARF1, ARFIP2, ARHGAP20, ARHGAP22, ARHGAP8, ARHGEF18, ARHGEF2, ARHGEF7, ARHGEF9, ARID5A, ARL2, ARPP19, ARRB1, ARRB2, ASIC2, ASIP, ATAD1, ATF2, ATF6B, ATG4D, ATG5, ATG7, ATM, ATP1A4, ATP1B2, ATP2B4, ATP5MC2, ATP5PD, ATP6AP1, ATP6V0E2, ATP6V1B1, ATP6V1G3, ATR, ATRX, ATXN3, AVEN, AVPR1B, AXIN1, B2M, B3GAT2, B3GNT4, B3GNT6, B4GALNT1, B4GALT5, B9D2, BABAM2, BAD, BAG3, BARD1, BARX1, BBOX1, BBS7, BCAN, BCCIP, BCL2, BCL3, BEST1, BEST2, BICD1, BLOC1S2, BMAL1, BMP10, BMP2, BMP4, BMP5, BMP7, BMPR1A, BMPR1B, BMPR2, BOLA1, BPGM, BPIFB6, BRCA2, BRD4, BRINP1, BSG, BSND, BST1, BST2, BTK, BUB1B, C10orf90, C1QTNF3, C1QTNF4, C20orf173, C3AR1, C5AR1, C7, CABP4, CACNA1S, CACNB3, CACNB4, CACNG4, CACNG5, CALHM1, CALM2, CALM3, CALML5, CAMK1, CAMK1D, CAMK2D, CAMK2G, CAPRIN1, CAPZA3, CARD9, CARMIL2, CASP1, CASP5, CASP8, CATSPER1, CATSPER2, CAVIN4, CBL, CBR1, CBR4, CBX8, CC2D2A, CCDC136, CCDC42, CCKAR, CCL17, CCL19, CCL2, CCL21, CCL24, CCL27, CCL3, CCL3L1, CCL4, CCL5, CCL7, CCND1, CCNE2, CCNH, CCR1, CCR2, CCR7, CCR9, CCT3, CCT6A, CD151, CD1A, CD1B, CD274, CD28, CD300A, CD36, CD38, CD4, CD47, CD55, CD99, CDC14C, CDC23, CDC37, CDC42, CDC42EP1, CDK10, CDK19, CDK5, CDK5R1, CDK5RAP3, CDK6, CDKL3, CDKL5, CEACAM1, CEACAM6, CEBPB, CEBPD, CEBPE, CELF4, CENPB, CENPU, CEP250, CEP63, CERKL, CERS1, CERS4, CETN2, CETP, CFAP20, CGA, CH25H, CHCHD6, CHD7, CHEK2, CHGA, CHMP1B, CHMP2A, CHMP3, CHMP4A, CHMP4B, CHMP4C, CHP1, CHRM3, CHRM4, CHRNA10, CHRNA4, CHRNB1, CHRNB2, CHRND, CHRNE, CHST10, CHST14, CHST5, CHURC1, CINP, CIRBP, CIT, CKMT2, CKS1B, CLASP2, CLCN2, CLDN7, CLEC14A, CLIC4, CLN3, CLN8, CLNK, CLOCK, CLP1, CLPB, CLU, CLVS1, CMA1, CMKLR1, CMTM8, CMTR1, CNFN, CNGA2, CNIH3, CNOT8, CNP, CNTROB, COL12A1, COL15A1, COL27A1, COL5A1, COL6A6, COMMD9, COPS3, COQ9, CORO1A, COX8A, COXFA4L2, CPA3, CPE, CPEB3, CPLX1, CPNE3, CPOX, CPSF1, CPSF6, CPXM2, CR1, CRACR2A, CRCP, CREB3, CREBBP, CRHR2, CRIM1, CRK, CRKL, CRMP1, CRTAP, CRTC1, CRY2, CSF1R, CSGALNACT2, CSH2, CSMD3, CSNK2A2, CSPG5, CSRP1, CST1, CSTF2, CTBP2, CTDNEP1, CTF1, CTIF, CTLA4, CTNNA1, CTNNB1, CTNNBIP1, CTR9, CTSG, CTSH, CTSS, CTTN, CTU2, CUL4A, CX3CL1, CX3CR1, CXCL12, CXCL13, CXCL3, CXCL6, CXCR1, CYB5B, CYBA, CYFIP1, CYP1B1, CYP2C18, CYP2D6, CYP2S1, CYP4A22, CYP4F2, CYP4F22, CYP4F3, CYSLTR1, CYTH4, DAB2IP, DAXX, DAZAP2, DBF4B, DBI, DBR1, DCAF1, DCN, DCTN1, DCUN1D3, DCXR, DDAH1, DDB1, DDN, DDR1, DDX3X, DEAF1, DEDD, DEFA1B, DEFB103B, DEFB121, DEFB124, DEPDC1B, DFFB, DGAT1, DHFR, DHRS7, DHX29, DHX36, DHX38, DIS3L2, DISC1, DKK1, DLG5, DLL3, DLST, DMAP1, DMD, DMP1, DMPK, DMRT2, DMTN, DMWD, DNAAF10, DNAAF4, DNAH3, DNAH5, DNAJA1, DNAJB11, DNAJC7, DNMT3L, DOCK1, DOCK11, DOCK2, DOCK4, DOCK8, DPEP1, DPF2, DPH1, DPM1, DPP4, DPYD, DRAXIN, DRC10, DRC7, DRD1, DRD2, DSG4, DTX4, DUOX2, DUS3L, DUSP21, DVL1, DVL2, DYDC2, DYNC1H1, DYNC1I2, DYNC1LI1, DYNC1LI2, DYNC2I1, DYNC2LI1, DYNLL2, E2F1, E2F4, E2F7, ECM1, ECT2, EDN3, EDNRA, EDNRB, EED, EEF2, EEF2K, EFHC2, EFNA1, EFNA3, EFNA5, EFNB1, EGF, EGFR, EGR1, EHD1, EHD3, EHMT1, EHMT2, EID2, EIF2AK2, EIF2AK4, EIF2S1, EIF4E2, EIF4G1, ELANE, ELK1, ELOA, ELOB, ELOVL5, ELOVL7, ELP3, EMC2, EMD, EME2, EMILIN1, EML3, ENDOG, ENKUR, ENO2, ENO3, ENPP1, ENSA, ENTPD6, ENTR1, EPAS1, EPB41L3, EPB41L5, EPC2, EPHA1, EPHA2, EPHA7, EPHB2, EPHB4, EPO, EPS15, ERBB2, ERCC8, ERFE, ERLIN2, ERMAP, ERN1, ERN2, ERP29, ESR1, EXOC1L, EXOSC10, EXOSC4, EYA1, EZH2, EZHIP, EZR, F2, F2RL1, F2RL3, F3, F5, F8, FAAH, FABP1, FABP12, FABP5, FAF1, FAM3A, FAM53C, FAP, FARS2, FASLG, FASN, FBLIM1, FBN1, FBXL16, FBXO6, FCGR1A, FEN1, FERRY3, FES, FFAR2, FFAR4, FGA, FGB, FGF2, FGF21, FGF23, FGF4, FGFR2, FGFR3, FGG, FGL2, FHL1, FIGN, FITM2, FKBP15, FKBP1B, FKBP4, FLII, FLNA, FLRT2, FMN1, FN1, FOLR3, FOS, FOXA2, FOXJ1, FOXK2, FOXO1, FOXP1, FRMD4A, FRMPD2, FRS2, FUT8, FXYD3, FYB1, FYN, FZD10, FZD2, FZD4, FZD6, FZD7, G3BP2, G6PC2, GAA, GAB4, GABARAPL2, GABPA, GABRB1, GABRG2, GAL3ST4, GALNT8, GAPT, GAS2L1, GAS6, GATA1, GATA2, GATA3, GBA1, GBP5, GCDH, GCK, GEN1, GFRA4, GGA1, GGA2, GGA3, GGT1, GHR, GHRHR, GIGYF2, GIPC1, GIT1, GJA1, GLI1, GLI3, GLMN, GLO1, GLUL, GNAI2, GNAQ, GNG5, GNRH2, GOLPH3, GOPC, GORAB, GOSR2, GPLD1, GPNMB, GPR137B, GPR143, GPR15, GPR161, GPR18, GPR6, GPS1, GPSM1, GPSM2, GPT, GPX4, GPX7, GREM1, GRHL1, GRIA3, GRIFIN, GRIK5, GRIN2D, GRK1, GRK5, GRM1, GRM4, GRM8, GRN, GSK3A, GSK3B, GSN, GSPT2, GSTM3, GTF2A1, GTF2A2, GTF2F2, GTF2H4, GTF2H5, GUCY2F, H1-1, H2AB1, H2AC11, H2AC20, H2AC4, H2AC6, H2AC8, H2AJ, H2BC1, H2BC14, H2BC15, H2BC26, H2BC6, H2BC7, H2BC8, H3-3A, H3C13, H3C15, H3C6, H3C7, H4C11, H4C12, H4C13, H4C14, H4C2, H4C3, H4C4, H4C5, H4C9, HAAO, HACD2, HACL1, HAMP, HAND2, HAP1, HAS2, HAUS1, HAUS7, HBA2, HBB, HCCS, HCK, HCLS1, HCN3, HCRT, HDAC1, HDAC3, HDGF, HECW1, HELLS, HELT, HERC1, HERC6, HERPUD1, HES1, HEXA, HEXD, HEY1, HEYL, HFE, HHEX, HIC2, HIF1A, HIPK1, HJV, HK1, HLA-B, HLA-C, HLA-DOA, HLA-DPA1, HLA-DPB1, HLA-DQB1, HLA-DRB1, HLA-E, HLA-G, HLX, HMGA1, HMGA2, HMGB2, HMGCLL1, HMGN1, HMOX1, HMSD, HMX2, HNF4A, HNRNPA1, HNRNPC, HNRNPL, HNRNPU, HOOK1, HOXA5, HOXB9, HOXC8, HOXD13, HPCA, HPGDS, HRAS, HRH2, HSD17B13, HSD17B2, HSD17B4, HSF1, HSP90AA1, HSP90AB1, HSPA1A, HSPA1B, HSPA5, HSPA8, HSPA9, HSPD1, HTR1A, HTR6, HYAL3, ICOS, ID2, ID4, IDH3A, IDNK, IER3, IER5, IFI35, IFITM2, IFNA16, IFNA6, IFNA8, IFNG, IFNL3, IFT172, IFT20, IFT74, IGF1, IGF2, IGFBP3, IGFBP5, IKBKE, IKBKG, IL10, IL12B, IL12RB1, IL18, IL1A, IL1B, IL1R2, IL1RAP, IL1RN, IL2, IL22RA2, IL23A, IL23R, IL37, IL4, IL4R, IL7, IL7R, IMPDH1, ING3, INHBA, INHBB, INPP5D, INPP5E, INPP5K, INSR, INTS2, IPO7, IQANK1, IRAK1, IRAK3, IRF3, IRGM, ISG15, ITGA2, ITGA3, ITGA4, ITGAL, ITGAV, ITGB1, ITGB3, ITGB4, ITGB6, ITGB7, ITIH2, ITIH3, ITLN1, ITPR2, JAK2, JAK3, JPH1, JSRP1, JUN, KANK2, KASH5, KAT2B, KCNA10, KCNA2, KCNA3, KCNA6, KCNAB1, KCNB1, KCNC2, KCNE1, KCNH2, KCNJ10, KCNK1, KCNMB2, KCNMB3, KCNN1, KCNQ1, KDM1A, KDM3A, KDM4A, KHDC3L, KIAA0319, KIF13B, KIF14, KIF18B, KIF20B, KIF22, KIR2DL4, KIT, KLC2, KLF1, KLF11, KLF12, KLHL10, KLHL13, KLHL25, KLHL31, KLK6, KLK7, KMT2D, KMT5B, KMT5C, KNG1, KPNB1, KPTN, KRAS, KREMEN1, KRT27, KRT5, KRT6A, KRT79, KRTAP1-5, KRTAP19-2, KSR1, KTN1, KY, L1CAM, L2HGDH, L3MBTL3, LAMA4, LAMB1, LAMB3, LAMP1, LAMP2, LAMTOR5, LATS1, LATS2, LCAT, LCK, LCP1, LDB3, LDLR, LDLRAP1, LEMD3, LEO1, LEP, LEPR, LFNG, LGALS3, LGALS7B, LGI4, LHCGR, LHFPL4, LHX3, LILRA2, LILRA5, LILRB1, LIMA1, LIMK2, LIN28A, LLGL2, LMBR1, LMBRD1, LMNB1, LMTK2, LPAR1, LPAR4, LPCAT4, LPIN1, LRFN5, LRG1, LRP2, LRRC8B, LRRC8E, LSM4, LSR, LTBP3, LTBR, LYN, LYST, LZTR1, LZTS1, MAD2L1, MAD2L2, MAG, MAGOH, MALT1, MAML1, MAP1A, MAP1B, MAP1LC3C, MAP1S, MAP2K3, MAP2K4, MAP3K3, MAP3K7, MAP3K8, MAP4K4, MAPDA, MAPK10, MAPK14, MAPK15, MAPK7, MAPK8IP1, MAPRE3, MAPT, MARCHF7, MARCO, MBD3, MBD4, MBOAT2, MCM5, MCM8, MCRS1, MCU, MDH1, MDK, MDM2, MECP2, MED1, MED26, MEF2C, MEGF8, MEIOC, MEIS3, MEP1B, MERTK, MESP1, METTL15, METTL3, METTL4, MGAT4A, MGAT4B, MGRN1, MGST1, MGST3, MIB1, MICAL3, MICU3, MIEF1, MIF, MINK1, MKRN2, MLLT3, MLST8, MME, MMP14, MMRN1, MMS22L, MOAP1, MORC2, MOS, MPC2, MPP7, MPPED2, MR1, MRGPRF, MRNIP, MRPL12, MRPL19, MRPL23, MRPL24, MRPL3, MRPL42, MRPL55, MS4A3, MSH2, MSH4, MSL1, MSL3B, MSX2, MT-ATP8, MT-ND1, MT-ND3, MT-ND4, MTA2, MTF2, MTHFS, MTM1, MTOR, MTSS2, MTTP, MVD, MYBL2, MYBPC3, MYBPH, MYD88, MYH11, MYH3, MYH7, MYO1G, MYOC, MYOD1, MYOZ1, NAA50, NAGA, NAIP, NAPB, NAT10, NAT8, NAXE, NCAPG, NCAPH2, NCBP1, NCK1, NCK2, NCKAP1, NCOA6, NCOR1, NCR3, NDN, NDOR1, NDUFA12, NDUFA13, NDUFA9, NDUFB1, NDUFB2, NDUFB7, NDUFS1, NDUFV1, NEB, NECAP1, NEDD4L, NEFH, NEU4, NEUROD1, NF1, NFE2, NFE2L2, NFIB, NGF, NGFR, NIM1K, NKD2, NKIRAS2, NKX3-1, NKX3-2, NKX6-1, NLGN4X, NLRC3, NLRP1, NLRP3, NLRP5, NME2, NME7, NOC2L, NOD2, NOP53, NOS1AP, NOS3, NOTCH1, NOTCH2, NOVA1, NOX1, NPC1, NPC2, NPHP1, NPHS2, NPNT, NPRL2, NPTXR, NR0B1, NR0B2, NR1H2, NR3C1, NR4A1, NRBP2, NRCAM, NRDE2, NRG1, NRGN, NRP1, NSD2, NSD3, NSUN2, NT5C2, NT5DC4, NTF4, NTNG1, NTRK2, NTSR1, NUDT16, NUDT7, NUFIP1, NUP107, NUP155, NUP160, NUP35, NUP42, NUP43, NUP50, NUPR1, NXF2, OASL, OAZ3, OCRL, ODAD2, ODAM, OGDH, OGG1, OGT, OLR1, OMA1, OPRD1, OR10A5, OR10H4, OR10K1, OR1Q1, OR2Y1, OR3A2, OR52I2, OR5D14, OR8U1, ORC1, OS9, OSBPL6, OSBPL8, OSM, OSTC, OSTN, OTOF, OXT, P2RX1, P2RX7, PABPC4, PACSIN2, PADI2, PAK1, PAK2, PAK4, PANK2, PARK7, PARM1, PARP1, PARVA, PARVB, PARVG, PATE1, PAX2, PBX1, PCDH8, PCDHB5, PCDHGB7, PCK1, PCLO, PCNT, PCOLCE, PCSK1N, PCSK9, PDCD11, PDCD4, PDE10A, PDE12, PDE1B, PDE4B, PDE5A, PDE6B, PDGFA, PDGFB, PDGFC, PDHA1, PDK2, PDK3, PDPK1, PDPR, PDS5A, PEG10, PENK, PEX6, PEX7, PFDN5, PFDN6, PFKFB1, PFKFB3, PFKL, PFKM, PFN2, PGAM4, PGAP4, PGLYRP3, PHLPP2, PHOX2B, PHTF1, PI16, PI4KB, PICALM, PID1, PIGN, PIGW, PIK3CA, PIK3CB, PIK3CD, PIK3CG, PIK3R1, PIK3R4, PINK1, PISD, PITPNM2, PIWIL2, PKD1, PKD2, PKHD1, PKLR, PKM, PKN2, PKP4, PLA1A, PLA2G3, PLA2G4A, PLA2G4B, PLA2G4D, PLAAT1, PLAT, PLCB1, PLCB2, PLCG2, PLD1, PLD3, PLEKHH2, PLET1, PLK2, PLK3, PLOD2, PLTP, PLXNA4, PLXNB1, PM20D1, PMAIP1, PMF1, PNPLA3, PNPT1, POLD4, POLG, POLH, POLR1B, POLR3B, POM121C, POMC, POP7, POPDC1, POR, POT1, POU2AF1, POU3F2, PPARA, PPARG, PPARGC1B, PPP1CA, PPP1CC, PPP1R13B, PPP1R26, PPP1R9B, PPP2R2A, PPP2R3B, PPP2R5D, PPP3R2, PPT1, PPY, PRAMEF6, PRC1, PRCP, PRDM14, PRDM5, PRDX2, PRIM1, PRKAA1, PRKACA, PRKACB, PRKAR2A, PRKCA, PRKCB, PRKCD, PRKCG, PRKCQ, PRKCZ, PRLR, PRMT5, PROK2, PRPF18, PRPF19, PRR7, PRSS23, PRSS37, PRSS38, PRTN3, PRX, PRXL2C, PSEN1, PSMA1, PSMA8, PSMB10, PSMB3, PSMB6, PSMB7, PSMC2, PSMD1, PSMD12, PSMD2, PSMD6, PSMD9, PSME2, PSME3, PTCD3, PTCHD3, PTEN, PTGDS, PTGER4, PTGIS, PTGS2, PTH1R, PTK2, PTK2B, PTP4A2, PTPN1, PTPN2, PUF60, PWP1, PYCARD, PYGL, QTRT1, RAB14, RAB18, RAB23, RAB27A, RAB31, RAB34, RAB39A, RAB3GAP1, RAB6B, RAB7A, RAB8B, RAB9A, RAC1, RAC3, RAD23B, RAD51, RAD51C, RAMAC, RAP1B, RARA, RARG, RARRES2, RASA1, RASGRP4, RASL10A, RAVER1, RB1, RB1CC1, RBCK1, RBM15, RBM22, RBM42, RBM46, RBP4, RBPMS, RDH10, RDH11, REEP3, RELA, RELN, RERE, RET, RETSAT, REXO4, RFC2, RFC3, RFFL, RFWD3, RGCC, RGL1, RGS4, RHBDD3, RHOA, RHOG, RHOXF1, RIF1, RIMS1, RIPK3, RNASE10, RNF103, RNF112, RNF115, RNF144B, RNF157, RNF166, RNF169, RNF34, RNF43, RNF6, RNGTT, ROBO2, ROBO4, ROCK2, ROR1, RORA, RPA1, RPGRIP1, RPL10L, RPL12, RPL13, RPL13A, RPL23A, RPL26, RPL36, RPL39, RPL39L, RPL5, RPLP2, RPP25, RPS15, RPS17, RPS2, RPS20, RPS23, RPS27A, RPS3A, RPS6KA2, RPS6KB1, RPSA, RRM2B, RRP7A, RTN4, RTN4RL2, RUBCN, RUFY3, RUVBL2, RXRA, S100A7, S100A8, S1PR1, SAC3D1, SART1, SBDS, SBNO2, SCAF4, SCARB1, SCARB2, SCFD1, SCIN, SCML4, SCN1B, SCN2B, SCN5A, SCN8A, SCNN1B, SCRIB, SCYGR2, SDC1, SDC2, SDC3, SDC4, SDE2, SDHB, SDHC, SDK1, SEC13, SEC22C, SEH1L, SEMA4C, SEMA5B, SENP8, SEPTIN1, SERP1, SERPINA3, SERPINA6, SERPINB13, SERPINC1, SERPIND1, SF3A2, SF3B2, SFRP1, SFSWAP, SGCD, SGF29, SGK1, SGMS1, SGTA, SH2D1A, SH3BP1, SH3D19, SHANK1, SHANK3, SHB, SHC1, SHCBP1, SHH, SHISA8, SHMT2, SHROOM2, SIDT1, SIGLEC15, SIN3A, SIRT1, SIRT2, SIRT7, SIX1, SIX4, SKAP1, SKIC8, SKP2, SLAMF6, SLAMF8, SLC10A6, SLC11A1, SLC11A2, SLC12A2, SLC12A7, SLC12A9, SLC13A4, SLC15A4, SLC16A11, SLC17A6, SLC20A2, SLC22A5, SLC22A6, SLC24A4, SLC25A4, SLC26A6, SLC27A1, SLC2A8, SLC34A1, SLC35D2, SLC36A3, SLC37A3, SLC38A5, SLC38A7, SLC39A14, SLC3A2, SLC43A1, SLC51A, SLC51B, SLC5A10, SLC5A4, SLC6A12, SLC6A18, SLC6A19, SLC6A2, SLC6A5, SLC7A11, SLC7A8, SLC8A1, SLC8A2, SLC8A3, SLC9A1, SLC9C1, SLCO1B3, SLCO3A1, SLCO4A1, SLFN13, SLITRK5, SLURP2, SLX1A, SMAD2, SMAD3, SMAD4, SMAD7, SMARCA4, SMARCA5, SMARCD1, SMC5, SMG1, SMG6, SMO, SMOC2, SMPD3, SMR3B, SMTN, SMURF2, SNAI2, SNAP91, SNCA, SNRNP70, SNRPC, SNTA1, SNURF, SNX12, SNX3, SNX32, SOCS1, SOD1, SOD2, SOS1, SOS2, SOX11, SOX2, SOX30, SOX8, SPAG9, SPAM1, SPATA7, SPDL1, SPEM1, SPHK1, SPI1, SPINK5, SPINK6, SPOCK1, SPON2, SPPL2A, SPRED1, SPRED3, SPTA1, SPTAN1, SPTBN1, SPTSSB, SRARP, SRC, SRD5A2, SREBF1, SRM, SRSF10, SSH1, SSUH2, ST3GAL1, ST6GAL1, ST8SIA4, STAB1, STAC, STAP1, STARD3, STAT3, STAT5B, STAU2, STBD1, STIM2, STING1, STK3, STX12, STX16, STX1A, STX1B, STXBP3, STXBP4, SUCO, SULF1, SULT1A1, SULT1E1, SUMO1, SUN5, SUPT7L, SWAP70, SYN1, SYNC, SYNE4, SYNPO2, SYT1, SYT12, SYT13, SYT15, SYT17, SYT4, SYT5, SYT6, SYT7, SYT9, SYTL4, TAAR8, TACR2, TACSTD2, TADA3, TAF1, TAF2, TAF5L, TAF6L, TANC1, TANK, TAPBP, TAS2R13, TBC1D16, TBC1D20, TBCE, TBL1X, TBR1, TBX18, TBX2, TBX21, TBX3, TBX5, TCEAL6, TDG, TDRD10, TDRD7, TEAD1, TEC, TECPR1, TEK, TEKT4, TENM4, TERT, TET2, TET3, TFB1M, TFG, TGFB2, TGFB3, TGFBR2, TGM3, TGOLN2, THBS1, THBS2, THBS3, THEM4, THOC1, THRSP, THY1, TIAM1, TICAM1, TICAM2, TIE1, TIMM10B, TIMP1, TJP1, TKTL1, TLCD1, TLE5, TLK2, TLR1, TLR2, TLR4, TLR8, TLR9, TMC4, TMED9, TMEFF2, TMEM102, TMEM107, TMEM123, TMEM129, TMEM223, TMEM266, TMEM38A, TMEM41B, TMEM9, TMOD4, TMPRSS6, TNF, TNFAIP6, TNFSF11, TNFSF15, TNFSF18, TNNI2, TNNI3, TNRC6B, TOMM70, TOP3A, TOR1B, TP53, TP53INP1, TP53INP2, TPCN1, TPH2, TPM4, TPP2, TPPP2, TPPP3, TPT1, TPTE, TRA2B, TRAF6, TRAPPC2L, TRAPPC4, TRAPPC8, TRAT1, TRDMT1, TREM2, TREX1, TRIB2, TRIB3, TRIM24, TRIM34, TRIM43, TRIM6, TRIM60, TRMO, TRPC1, TRPM4, TRPV4, TSC1, TSC2, TSC22D1, TSEN34, TSG101, TSLIG3B, TSPAN7, TSPO, TTC7A, TTL, TTLL1, TUBA1C, TUBA3C, TUBB, TUBB2B, TUBGCP2, TUSC2, TUSC3, TWF2, TWNK, TXNIP, TYMP, TYRO3, TYSND1, UBA52, UBASH3B, UBB, UBE2B, UBE2D2, UBE2K, UBE2L3, UBE2V2, UBE2W, UBE3A, UBIAD1, UBOX5, UBQLN1, UBXN10, UBXN2B, UFD1, UGP2, UGT1A10, UGT2B28, ULBP1, ULK4, UNC13A, UNC13D, UNC45B, UPF1, UPF2, UPF3A, UPP2, UQCR10, UQCRC2, UQCRH, USF1, USP17L1, USP26, USP36, USP44, USP5, USP53, UTP25, VAMP4, VAMP5, VAMP8, VAPB, VCL, VCP, VEGFA, VEZT, VGF, VHL, VIPAS39, VMA21, VPS11, VPS13B, VPS18, VPS25, VPS4B, VPS54, VPS8, VSIG1, VSIG4, VSIR, VTCN1, VTN, VWF, WAS, WASF1, WBP2NL, WDFY1, WDFY3, WDR36, WDR48, WDR72, WFDC12, WNT1, WNT10A, WNT11, WNT3A, WNT5B, WNT7A, WNT7B, WRAP53, WT1, WWOX, WWTR1, XCL1, XIAP, XPOT, XRCC3, XRCC4, YARS2, YBX1, YIPF5, YWHAG, YWHAQ, YY1, ZBED3, ZBTB7B, ZC3H12A, ZCWPW1, ZDHHC16, ZDHHC3, ZDHHC4, ZDHHC7, ZEB1, ZFPM1, ZIC1, ZNF415, ZNF683, ZNF804A, ZPBP2
